Paper: PMC4388041
Source: Rummagene, which extracts columns of genes from supplementary tables. Genes are given as human symbols even where the study used another organism, and not in the table's order.

Column: v1.xml-Table_1-Gene
Genes (23): ABCG2, ADGRF1, AHRR, ANGPTL4, ANXA10, CTNNA1, CYP1A1, CYP1B1, EREG, FGF2, FOSL1, GDA, HAS3, IL1B, IL6, MMP1, PDGFA, PTGS2, RUNX2, SERPINB2, SLC22A4, SLC3A2, TIPARP
